Paper: PMC5428381
Source: Rummagene, which extracts columns of genes from supplementary tables. Genes are given as human symbols even where the study used another organism, and not in the table's order.

Column: 41598_2017_37_MOESM10_ESM.xls-liver-Unnamed_1
Caption: Supplementary Information
Genes (162): A4GALT, ABCA7, ACER1, ACER2, ACOT8, AGK, AKAP13, ARAF, ARHGAP29, ARHGAP45, ARHGEF2, ARHGEF28, ARSA, ASPG, AWAT1, AWAT2, B3GALNT1, B3GALT4, B3GALT5, B3GNT5, B4GALNT1, B4GALT6, BRAF, CDC42BPA, CDC42BPB, CDC42BPG, CDIPT, CDS1, CDS2, CERS5, CERT1, CHN2, CIT, COMT, COQ5, COQ7, CPTP, CRAT, CYP1B1, DAGLA, DAGLB, DEF8, DGAT2L6, DGKA, DGKB, DGKD, DGKE, DGKG, DGKI, DGKK, DGKQ, DGKZ, ENPP7, GALC, GBA2, GLA, GM2A, GMIP, GPAA1, HEXA, HEXB, HSD17B2, HSD17B6, HSD17B7, HSD17B8, KSR2, LBP, LCT, MYO9A, MYO9B, NEU1, NEU2, NEU3, NEU4, NPC2, PAFAH1B2, PAFAH1B3, PAFAH2, PCYT1A, PDZD8, PGS1, PIGB, PIGC, PIGF, PIGG, PIGH, PIGK, PIGL, PIGM, PIGN, PIGO, PIGP, PIGQ, PIGS, PIGT, PIGU, PIGV, PIGW, PLA2G7, PLCB1, PLCB2, PLCB3, PLCB4, PLCD1, PLCD4, PLCE1, PLCG1, PLCG2, PLCH1, PLCH2, PLCZ1, PLEKHA8, PLEKHM1, PLEKHM3, PLPP1, PLPP3, PNPLA2, PRKAA1, PRKCA, PRKCB, PRKCD, PRKCG, PRKCH, PRKCI, PRKCQ, PRKCZ, PRKD1, PRKD2, PRKD3, PRMT3, RACGAP1, RAF1, RARA, RARB, RARG, RASGRP1, RASGRP2, RASGRP3, RASGRP4, RASSF5, RDH10, ROCK2, RXRA, RXRB, RXRG, SAMD8, SLC25A20, SMPD1, SMPD2, ST3GAL5, STAC2, STAC3, TNS2, TRPC3, TRPC6, TRPC7, UGT8, UNC13A, UNC13C, VAV1, VAV2, VAV3

Column: 41598_2017_37_MOESM10_ESM.xls-muscle-Unnamed_1
Caption: Supplementary Information
Genes (120): ACP6, AGK, AKAP13, ALG12, ALG2, ALG3, ALG5, ALG6, ALG8, ALG9, ARAF, ARHGAP29, ARHGAP45, ARHGEF2, ARHGEF28, ARSA, AWAT1, AWAT2, B3GALNT1, BRAF, CDC42BPA, CDC42BPB, CDC42BPG, CIT, CYP24A1, CYP27A1, CYP27B1, CYP4F22, DAGLA, DAGLB, DEF8, DGAT2L6, DGKE, DGKI, DGKK, DGKQ, DHDDS, DOLK, DOLPP1, DPAGT1, DPM1, DPM2, DPM3, ENPP6, FASN, GLA, GMIP, HPGD, HPGDS, KSR2, MAOA, MAOB, MYO9B, NEU1, NEU2, NEU4, PAFAH1B1, PAFAH1B2, PAFAH1B3, PAFAH2, PEMT, PLA2G12B, PLA2G1B, PLA2G2D, PLA2G2E, PLA2G3, PLA2G5, PLA2G6, PLA2G7, PLEKHM1, PLEKHM3, PLIN4, PLPP1, PLPP3, PNPLA2, POMT1, POMT2, PRKCB, PRKCD, PRKCG, PRKCH, PRKCI, PRKCQ, PRKCZ, PRKD1, PRKD2, PRKD3, PTGER1, PTGER2, PTGER3, PTGER4, PTGES, PTGES2, PTGES3, PTGIR, PTGIS, PTGS1, PTGS2, RAF1, RASGRP1, RASGRP2, RASGRP4, ROCK2, RXRA, RXRB, RXRG, SLC22A7, SLC27A5, STAC3, TBXAS1, TNS2, TRPC3, TRPC6, TRPC7, UGT8, UNC13A, UNC13C, VAV2, VAV3, VDR

Column: 41598_2017_37_MOESM10_ESM.xls-kidney-Unnamed_1
Caption: Supplementary Information
Genes (167): A4GALT, ABCA7, ABCB4, ACAP2, ACER1, ACER2, ACOT8, ACP6, ACY3, AGAP1, AGAP2, AGK, AGPAT1, AGPAT2, AGPAT3, AGPAT4, AGPAT5, AKAP10, ALDH8A1, ALG1, ANXA1, APOH, ARFGAP1, ARSA, ASPG, ATP10D, ATP11A, ATP1A1, ATP8A2, ATP8B1, ATP8B2, ATP8B3, ATP8B4, ATP9A, B3GALNT1, B3GALT5, B3GNT5, B4GALT6, BCHE, CEPT1, CERS5, CERT1, CHKA, COQ3, COQ7, CPTP, CRLS1, CYP11A1, CYP1B1, CYP24A1, CYP27B1, CYP2S1, CYP4B1, DDHD1, DDHD2, DHRS3, ENPP2, ENPP6, ENPP7, FASN, GALC, GBA2, GLA, GM2A, GPAA1, GPAT4, GPLD1, HEXA, HEXB, HIPK1, HSD11B2, HSD17B6, HSD17B7, LBP, LCLAT1, LCT, LIPH, LIPI, LPAR1, LPAR2, LPAR3, LPAR5, LPAR6, LPCAT1, LPCAT2, LPCAT3, LPCAT4, LPGAT1, LYPLA2, MAOA, MAOB, NAPEPLD, NEU2, NEU4, NPC2, NR1H4, OSBPL1A, OSBPL2, OXSM, PAFAH1B2, PAFAH1B3, PAFAH2, PCTP, PCYT1B, PDE4D, PEBP1, PEBP4, PIGB, PIGC, PIGF, PIGG, PIGH, PIGK, PIGL, PIGM, PIGN, PIGO, PIGP, PIGQ, PIGS, PIGT, PIGU, PIGV, PIGW, PITPNA, PITPNB, PITPNM2, PITPNM3, PLA2G15, PLA2G4A, PLA2G4D, PLA2G4F, PLA2G6, PLA2G7, PLD1, PLD2, PLD3, PLD4, PLD6, PLEKHA8, PLPP5, PLPP6, PLPP7, PLPPR4, PLPPR5, PLTP, PNPLA6, PPARG, PRKAA1, PTK2, PTK2B, RAB11FIP2, RDH10, RDH5, RDH8, RGR, SCGB1A1, SDR16C5, SELENOI, SLC27A3, SLC27A4, SLC27A5, SLC27A6, SMPD1, SMPD2, SULT2B1, VDR

Column: 41598_2017_37_MOESM10_ESM.xls-heart-Unnamed_1
Caption: Supplementary Information
Genes (143): AGK, AKAP13, APOA1, APOA4, APOA5, APOC3, APOE, ARAF, ARHGAP29, ARHGAP45, ARHGEF2, ARHGEF28, ATP10D, ATP11A, ATP8A2, ATP8B1, ATP8B2, ATP8B3, ATP8B4, ATP9A, AWAT1, AWAT2, BRAF, CD36, CDC42BPA, CDC42BPB, CDC42BPG, CDIPT, CDS1, CDS2, CEPT1, CHN2, CHPT1, CIT, CPT1A, CPT1B, CPT2, DAGLA, DAGLB, DEF8, DGAT1, DGAT2, DGAT2L6, DGKA, DGKB, DGKD, DGKE, DGKG, DGKI, DGKK, DGKQ, DGKZ, FAR1, GMIP, KSR2, LIPA, LIPC, LIPE, LIPF, LIPG, LPL, MGLL, MOGAT2, MTTP, MYO9A, MYO9B, NAPEPLD, P4HB, PCYT1A, PDZD8, PEBP1, PEBP4, PEMT, PGS1, PITPNM1, PLA2G12B, PLA2G1B, PLA2G2D, PLA2G2E, PLA2G3, PLA2G4A, PLA2G5, PLA2G6, PLB1, PLCB1, PLCB2, PLCB3, PLCB4, PLCD1, PLCD4, PLCE1, PLCG1, PLCG2, PLCH1, PLCH2, PLCZ1, PLD1, PLD2, PLD3, PLD4, PLEKHM1, PLEKHM3, PLPP1, PLPP3, PLTP, PNLIPRP1, PNLIPRP2, PNPLA2, PNPLA3, PRKCA, PRKCB, PRKCD, PRKCG, PRKCH, PRKCI, PRKCQ, PRKCZ, PRKD1, PRKD2, PRKD3, RACGAP1, RAF1, RASGRP1, RASGRP2, RASGRP3, RASGRP4, RASSF5, ROCK2, SELENOI, SGMS1, SGMS2, SLC27A1, STAC2, STAC3, TNS2, TRPC3, TRPC6, TRPC7, UNC13A, UNC13C, VAV1, VAV2, VAV3

Column: 41598_2017_37_MOESM10_ESM.xls-cortex-Unnamed_1
Caption: Supplementary Information
Genes (157): ABCA1, ACOT4, AKAP13, ANXA9, ARAF, ARHGAP29, ARHGAP45, ARHGEF2, ARHGEF28, ARSA, ATRX, AWAT1, AWAT2, B3GALNT1, B3GALT4, B3GALT5, B3GNT5, B4GALNT1, B4GALT6, BRAF, CAVIN2, CAVIN3, CDC42BPA, CDC42BPB, CDC42BPG, CEPT1, CH25H, CHN2, CHPT1, CIT, COQ2, CPNE6, CPTP, CXCL16, CYP27A1, CYP27B1, CYP46A1, CYP51A1, CYP7A1, DAGLA, DAGLB, DEF8, DGAT2L6, DGKA, DGKB, DGKD, DGKG, DHRS3, EBP, ENPP7, FNBP1, FNBP1L, GBA2, GM2A, GMIP, GPAA1, HEXA, HEXB, INPPL1, JMJD6, KSR2, LBP, LCT, LPGAT1, LTA4H, LTC4S, MYO9A, MYO9B, NEU1, NEU2, NEU3, NEU4, NPC2, NSDHL, PDZD8, PIGB, PIGC, PIGF, PIGG, PIGH, PIGK, PIGL, PIGM, PIGN, PIGO, PIGP, PIGQ, PIGS, PIGT, PIGU, PIGV, PIGW, PIK3C2A, PLA1A, PLCD3, PLD1, PLD3, PLD4, PLEKHA8, PLEKHM1, PLEKHM3, PLSCR3, PLSCR4, PLSCR5, PRKAA1, PRKCA, PRKCB, PRKCD, PRKCG, PRKCH, PRKCI, PRKCQ, PRKCZ, PRKD1, PRKD2, PRKD3, PTDSS2, RACGAP1, RAF1, RASGRP1, RASGRP2, RASGRP3, RASGRP4, RASSF5, RDH10, RDH5, RDH8, RETSAT, ROCK2, RORA, RPE65, SAMD8, SCARB1, SDR16C5, SERINC1, SERINC4, SERINC5, SHMT1, SHMT2, SMPD1, SMPD2, SMPD3, ST3GAL5, STAC2, STAC3, TM7SF2, TNS2, TRIP10, TRPC3, TRPC6, TRPC7, UGT8, UNC13A, UNC13C, VAV1, VAV2, VAV3

Column: 41598_2017_37_MOESM10_ESM.xls-cerebellum-Unnamed_1
Caption: Supplementary Information
Genes (185): A4GALT, ABCA7, ABCB4, ACAP1, ACER1, ACER2, AKAP13, APOA1, APOA4, APOA5, APOC3, APOE, ARAF, ARFGAP1, ARHGAP29, ARHGAP45, ARHGEF2, ARHGEF28, ARSA, ASAP1, ATP10D, ATP11A, ATP8A2, ATP8B1, ATP8B2, ATP8B3, ATP8B4, ATP9A, B3GALT5, B3GNT5, B4GALNT1, B4GALT6, BRAF, CAVIN2, CD36, CDC42BPA, CDC42BPB, CDC42BPG, CERS5, CERT1, CHKA, CHN2, CHPT1, CIT, CPTP, DAGLA, DAGLB, DEF8, ENPP2, ENPP7, GALC, GBA2, GLA, GM2A, GMIP, GPAA1, HEXA, HEXB, INPP5D, INPPL1, KSR2, LBP, LCT, LPCAT1, LPCAT2, LPCAT3, LPGAT1, LYPLA2, MYO9A, MYO9B, NAPEPLD, NEU1, NEU2, NEU4, NPC2, PCTP, PCYT1A, PCYT1B, PDZD8, PEMT, PIGB, PIGC, PIGF, PIGG, PIGH, PIGK, PIGL, PIGM, PIGN, PIGO, PIGP, PIGQ, PIGS, PIGT, PIGU, PIGV, PIGW, PIK3CA, PIK3CB, PIK3CD, PIK3CG, PIP4P1, PIP4P2, PITPNA, PITPNB, PITPNC1, PITPNM1, PITPNM2, PITPNM3, PLA1A, PLA2G15, PLA2G1B, PLA2G2D, PLA2G2E, PLA2G3, PLA2G4D, PLA2G4F, PLA2G5, PLB1, PLCB1, PLCB2, PLCB3, PLCB4, PLCD1, PLCD3, PLCD4, PLCE1, PLCG1, PLCG2, PLCH1, PLCH2, PLCXD2, PLCXD3, PLCZ1, PLD6, PLEKHA8, PLEKHM1, PLEKHM3, PLSCR3, PLSCR4, PLSCR5, PLTP, PNPLA6, PREX1, PRKCB, PRKCD, PRKCG, PRKCH, PRKCI, PRKCQ, PRKCZ, PRKD2, PRKD3, PTDSS1, PTDSS2, PTEN, RACGAP1, RAF1, RASGRP1, RASGRP2, RASGRP3, RASGRP4, RASSF5, ROCK2, SAMD8, SCGB1A1, SELENOI, SGMS1, SGMS2, SMPD1, SMPD2, SMPD3, ST3GAL5, STAC2, STAC3, TNS2, TRPC3, TRPC6, TRPC7, UGT8, UNC13A, UNC13C, VAV1, VAV2, VAV3

Column: 41598_2017_37_MOESM10_ESM.xls-non-neural-Unnamed_1
Caption: Supplementary Information
Genes (233): A4GALT, ABCA7, ABCB4, ACAP2, ACER1, ACER2, ACOT8, ACP6, AGAP1, AGAP2, AGK, AGPAT1, AGPAT2, AGPAT3, AGPAT4, AGPAT5, AKAP10, AKAP13, ALDH8A1, ALG1, ALG12, ALG2, ALG3, ALG5, ALG6, ALG8, ALG9, ANXA1, APOA5, ARAF, ARFGAP1, ARHGAP29, ARHGAP45, ARHGEF2, ARHGEF28, ARSA, ASPG, ATP10D, ATP11A, ATP1A1, ATP8A2, ATP8B1, ATP8B2, ATP8B3, ATP8B4, ATP9A, B3GALNT1, B3GALT4, B3GALT5, B3GNT5, B4GALNT1, B4GALT6, BRAF, CDC42BPA, CDC42BPB, CDC42BPG, CDS1, CDS2, CEPT1, CERS5, CERT1, CHKA, CHPT1, CIT, COMT, COQ3, COQ5, COQ7, CPTP, CRAT, CYP1B1, CYP24A1, CYP27B1, DAGLA, DAGLB, DDHD1, DDHD2, DEF8, DGKE, DGKI, DGKK, DGKQ, DHDDS, DHRS3, DOLK, DOLPP1, DPAGT1, DPM1, DPM2, DPM3, ENPP7, GALC, GBA2, GLA, GM2A, GMIP, GPAA1, GPAT4, GPLD1, HEXA, HEXB, HSD17B2, HSD17B6, HSD17B7, HSD17B8, KSR2, LBP, LCAT, LCLAT1, LCT, LIPH, LIPI, LPAR1, LPAR2, LPAR3, LPAR5, LPAR6, LPCAT1, LPCAT2, LPCAT3, LPCAT4, LYPLA2, MAOA, MAOB, MYO9B, NAPEPLD, NEU1, NEU2, NEU3, NEU4, NPC2, NR1H4, OSBPL1A, OSBPL2, PAFAH1B1, PAFAH1B2, PAFAH1B3, PAFAH2, PCTP, PCYT1A, PCYT1B, PDE4D, PEBP1, PEBP4, PEMT, PIGK, PIGP, PITPNA, PITPNB, PITPNM1, PITPNM2, PITPNM3, PLA2G12B, PLA2G15, PLA2G1B, PLA2G2D, PLA2G2E, PLA2G3, PLA2G4A, PLA2G4D, PLA2G4F, PLA2G5, PLA2G6, PLA2G7, PLB1, PLD1, PLD2, PLD3, PLD4, PLD6, PLEKHM1, PLEKHM3, PLPP1, PLPP3, PLPP5, PLPP6, PLPP7, PLPPR4, PLPPR5, PLTP, PNPLA6, POMT1, POMT2, PRKAA1, PRKCB, PRKCD, PRKCG, PRKCH, PRKCI, PRKCQ, PRKCZ, PRKD2, PRKD3, PRMT3, PTK2, PTK2B, RAB11FIP2, RAF1, RARA, RARB, RARG, RASGRP1, RASGRP2, RASGRP4, RDH10, RDH5, RDH8, RGR, ROCK2, RXRA, RXRB, RXRG, SCGB1A1, SDR16C5, SELENOI, SGMS1, SGMS2, SLC25A20, SLC27A5, SMPD1, SMPD2, ST3GAL5, STAC3, SULT2B1, TNS2, TRPC3, TRPC6, TRPC7, UNC13A, UNC13C, VAV2, VAV3, VDR

Column: 41598_2017_37_MOESM10_ESM.xls-brain-Unnamed_1
Caption: Supplementary Information
Genes (163): A4GALT, ABCA1, ABCA7, AKAP13, APOA1, APOA4, APOA5, APOC3, APOE, ARAF, ARHGAP29, ARHGAP45, ARHGEF2, ARHGEF28, ARSA, ASAP1, AWAT1, AWAT2, B3GALNT1, B3GALT4, B3GALT5, B3GNT5, B4GALNT1, B4GALT6, BRAF, CD36, CDC42BPA, CDC42BPB, CDC42BPG, CERS5, CERT1, CH25H, CHN2, CHPT1, CIT, COQ2, CPT1A, CPTP, CYP27B1, CYP46A1, CYP51A1, DAGLA, DAGLB, DEF8, DHRS3, EBP, ENPP2, ENPP7, GALC, GBA2, GLA, GM2A, GMIP, GPAA1, HEXA, HEXB, INPP5D, KSR2, LBP, LCT, LPGAT1, LTA4H, LTC4S, MYO9A, MYO9B, NEU1, NEU2, NEU3, NEU4, NPC2, NSDHL, PCYT1A, PDZD8, PIGB, PIGC, PIGF, PIGG, PIGH, PIGK, PIGL, PIGM, PIGN, PIGO, PIGP, PIGQ, PIGS, PIGT, PIGU, PIGV, PIGW, PIK3CA, PIK3CB, PIK3CD, PIK3CG, PIP4P1, PIP4P2, PITPNC1, PITPNM1, PLCB1, PLCB2, PLCB3, PLCB4, PLCD1, PLCD4, PLCE1, PLCG1, PLCG2, PLCH1, PLCH2, PLCXD2, PLCXD3, PLCZ1, PLEKHA8, PLEKHM1, PLEKHM3, PREX1, PRKAA1, PRKCB, PRKCD, PRKCG, PRKCH, PRKCI, PRKCQ, PRKCZ, PRKD2, PRKD3, PTEN, RACGAP1, RAF1, RASGRP1, RASGRP2, RASGRP3, RASGRP4, RASSF5, RDH10, RDH5, RDH8, RETSAT, ROCK2, RORA, RPE65, SAMD8, SDR16C5, SHMT1, SHMT2, SMPD1, SMPD2, SMPD3, ST3GAL5, STAC2, STAC3, SULT2B1, TM7SF2, TNS2, TRPC3, TRPC6, TRPC7, UGT8, UNC13A, UNC13C, VAV1, VAV2, VAV3

Column: 41598_2017_37_MOESM11_ESM.xls-all-Unnamed_1
Caption: Supplementary Information
Genes (399): A4GALT, ABCA1, ABCA7, ABCB4, ACAP1, ACAP2, ACER1, ACER2, ACOT4, ACOT8, ACP6, ACY3, AGAP1, AGAP2, AGK, AGPAT1, AGPAT2, AGPAT3, AGPAT4, AGPAT5, AKAP10, AKAP13, ALDH8A1, ALG1, ALG12, ALG2, ALG3, ALG5, ALG6, ALG8, ALG9, ANXA1, ANXA9, APOA1, APOA4, APOA5, APOC3, APOE, APOH, ARAF, ARFGAP1, ARHGAP29, ARHGAP45, ARHGEF2, ARHGEF28, ARSA, ASAP1, ASPG, ATP10D, ATP11A, ATP1A1, ATP8A2, ATP8B1, ATP8B2, ATP8B3, ATP8B4, ATP9A, ATRX, AWAT1, AWAT2, B3GALNT1, B3GALT4, B3GALT5, B3GNT5, B4GALNT1, B4GALT6, BCHE, BRAF, CAVIN2, CAVIN3, CD36, CDC42BPA, CDC42BPB, CDC42BPG, CDIPT, CDS1, CDS2, CEPT1, CERS5, CERT1, CH25H, CHKA, CHN2, CHPT1, CIT, COMT, COQ2, COQ3, COQ5, COQ7, CPNE6, CPT1A, CPT1B, CPT2, CPTP, CRAT, CRLS1, CXCL16, CYP11A1, CYP1B1, CYP24A1, CYP27A1, CYP27B1, CYP2S1, CYP46A1, CYP4B1, CYP4F22, CYP51A1, CYP7A1, DAGLA, DAGLB, DDHD1, DDHD2, DEF8, DGAT1, DGAT2, DGAT2L6, DGKA, DGKB, DGKD, DGKE, DGKG, DGKI, DGKK, DGKQ, DGKZ, DHDDS, DHRS3, DOLK, DOLPP1, DPAGT1, DPM1, DPM2, DPM3, EBP, ENPP2, ENPP6, ENPP7, FAR1, FASN, FNBP1, FNBP1L, GALC, GBA2, GLA, GM2A, GMIP, GPAA1, GPAT4, GPLD1, HEXA, HEXB, HIPK1, HPGD, HPGDS, HSD11B2, HSD17B2, HSD17B6, HSD17B7, HSD17B8, INPP5D, INPPL1, JMJD6, KSR2, LBP, LCLAT1, LCT, LIPA, LIPC, LIPE, LIPF, LIPG, LIPH, LIPI, LPAR1, LPAR2, LPAR3, LPAR5, LPAR6, LPCAT1, LPCAT2, LPCAT3, LPCAT4, LPGAT1, LPL, LTA4H, LTC4S, LYPLA2, MAOA, MAOB, MGLL, MOGAT2, MTTP, MYO9A, MYO9B, NAPEPLD, NEU1, NEU2, NEU3, NEU4, NPC2, NR1H4, NSDHL, OSBPL1A, OSBPL2, OXSM, P4HB, PAFAH1B1, PAFAH1B2, PAFAH1B3, PAFAH2, PCTP, PCYT1A, PCYT1B, PDE4D, PDZD8, PEBP1, PEBP4, PEMT, PGS1, PIGB, PIGC, PIGF, PIGG, PIGH, PIGK, PIGL, PIGM, PIGN, PIGO, PIGP, PIGQ, PIGS, PIGT, PIGU, PIGV, PIGW, PIK3C2A, PIK3CA, PIK3CB, PIK3CD, PIK3CG, PIP4P1, PIP4P2, PITPNA, PITPNB, PITPNC1, PITPNM1, PITPNM2, PITPNM3, PLA1A, PLA2G12B, PLA2G15, PLA2G1B, PLA2G2D, PLA2G2E, PLA2G3, PLA2G4A, PLA2G4D, PLA2G4F, PLA2G5, PLA2G6, PLA2G7, PLB1, PLCB1, PLCB2, PLCB3, PLCB4, PLCD1, PLCD3, PLCD4, PLCE1, PLCG1, PLCG2, PLCH1, PLCH2, PLCXD2, PLCXD3, PLCZ1, PLD1, PLD2, PLD3, PLD4, PLD6, PLEKHA8, PLEKHM1, PLEKHM3, PLIN4, PLPP1, PLPP3, PLPP5, PLPP6, PLPP7, PLPPR4, PLPPR5, PLSCR3, PLSCR4, PLSCR5, PLTP, PNLIPRP1, PNLIPRP2, PNPLA2, PNPLA3, PNPLA6, POMT1, POMT2, PPARG, PREX1, PRKAA1, PRKCA, PRKCB, PRKCD, PRKCG, PRKCH, PRKCI, PRKCQ, PRKCZ, PRKD1, PRKD2, PRKD3, PRMT3, PTDSS1, PTDSS2, PTEN, PTGER1, PTGER2, PTGER3, PTGER4, PTGES, PTGES2, PTGES3, PTGIR, PTGIS, PTGS1, PTGS2, PTK2, PTK2B, RAB11FIP2, RACGAP1, RAF1, RARA, RARB, RARG, RASGRP1, RASGRP2, RASGRP3, RASGRP4, RASSF5, RDH10, RDH5, RDH8, RETSAT, RGR, ROCK2, RORA, RPE65, RXRA, RXRB, RXRG, SAMD8, SCARB1, SCGB1A1, SDR16C5, SELENOI, SERINC1, SERINC4, SERINC5, SGMS1, SGMS2, SHMT1, SHMT2, SLC22A7, SLC25A20, SLC27A1, SLC27A3, SLC27A4, SLC27A5, SLC27A6, SMPD1, SMPD2, SMPD3, ST3GAL5, STAC2, STAC3, SULT2B1, TBXAS1, TM7SF2, TNS2, TRIP10, TRPC3, TRPC6, TRPC7, UGT8, UNC13A, UNC13C, VAV1, VAV2, VAV3, VDR

Column: 41598_2017_37_MOESM11_ESM.xls-neg_selected-Unnamed_1
Caption: Supplementary Information
Genes (72): ACER2, AGPAT4, AGPAT5, ALG1, ALG2, ANXA1, APOA4, ATP11A, ATP8B4, ATRX, B3GNT5, B4GALNT1, B4GALT6, CAVIN3, CERT1, CHPT1, CIT, COQ2, CYP27A1, DAGLB, DDHD2, DGAT2L6, DGKA, DGKE, DGKG, DGKK, DGKQ, ENPP6, FNBP1, GPLD1, JMJD6, KSR2, OSBPL2, PDZD8, PEBP1, PEBP4, PIGH, PIGK, PIGL, PIGV, PITPNM3, PLA2G12B, PLA2G3, PLA2G4F, PLCB2, PLCD4, PLD3, PLEKHM3, POMT1, PRKAA1, PRKCQ, PTDSS2, PTGER1, PTGIR, PTK2, RAF1, RARA, RASGRP1, RASSF5, RETSAT, RPE65, RXRG, SAMD8, SCARB1, SCGB1A1, SERINC5, SGMS2, SHMT1, SLC22A7, SLC25A20, TRPC3, TRPC6
